Paper: PMC6724236
Gene lists read by software from the paper's tables and supplementary files (Rummagene). Names were converted to human gene symbols, whatever the organism studied; row order is not kept.

Column: 13148_2019_713_MOESM2_ESM.xlsx-List_of_Associated_CpGs-Reference_Gene_Symbol_s
Caption: a number of studies have examined placenta or cord blood samples [33, 34, 41, 4**2**]  Table S2. List of top air pollution-associated CpG site numbers. The main text of the papers highlighted in Table 1 was checked for lists of specific cg sites. All the cg sites were collated and ranked according to the cg number. Annotation details for the CpGs, including chromosome and location, strand, relation to CpG islands, gene symbol, and relation to genes, were merged from Illumina EPIC annotation data produced by the Kasper D. Hansen lab (www.hansenlab.org). TSS, transcription start site; UTR, untranslated region. (XLSX 21 kb)
Genes (106): COL17A1, MRGBP, GLYATL2, NSMAF, CEP295, ZNF845, MTMR9, GSS, SATB2, PBX1, CAT, RPTOR, BRSK2, TRIM31, VPS4A, ATP8A1, HDAC9, HOXB3, PES1, NXN, PATL2, ARB2A, HOXA4, GGT5, SLCO2B1, HOXA3, TTC38, AP1S3, EPHX1, MCF2L, ZFPM1, SMG6, SMIM12, OXR1, MTA1, DUS3L, EQTN, CD72, AHCYL2, CIMIP2C, HGF, TSPYL6, COQ5, CDC42EP1, CPO, SLC25A28, MPND, RBMS1, MTMR2, TUBB, AAMDC, NOVA2, MN1, MEIS2, FAM50B, KIFC1, GJB4, KNDC1, ZMIZ1, NDUFS7, TRIM15, NEURL4, CCDC12, ZNF396, F2, CCNP, SBF1, CXXC5, PLVAP, DIPK1B, ARF5, HOXB1, TMEM125, SERBP1, RNF2, MINDY2, TMEM131, GNG2, APBB1IP, GLI2, ZMIZ2, SELENOK, DLGAP2, SKP2, MFSD1, DAXX, PTCD2, THAP1, CCR6, GRAP2, PSMB9, EPHB2, MICA, PTPRN2, GSTP1, MSGN1, PPP2R2C, CSNK1G2, TET1, YWHAZ, TPO, ASCC1, LONP1, F7, CFAP410, COL4A2
